Source: Rummagene, which extracts columns of genes from supplementary tables. Genes are given as human symbols even where the study used another organism, and not in the table's order.

Genes (21): NFE2L3, PITX2, ESR1, CD44, BRCA1, SOX9, RUNX3, MAGEA1, EN1, EGFR, RASSF1, PAX3, SGK1, SIX3, LHX2, GSTP1, APC, RFX1, TFF1, GSTM2, MSI1
Column: 12885_2015_Article_1777.nxml--Gene_RNA_isoform; 12885_2015_Article_1777.nxml--DNA_region
Caption: of TFF1 and MAGEA1 were hypomethylated in cancer compared with adjacent samples (p < 10-**5**)  Methylation comparing cancer to paired adjacent samples, and correlation of methylation in invasive breast cancer samples with gene expressionPyroseqaGenePromoter regionBRCA1CD44ESR1GSTM2GSTP1MAGEA1MSI1NFE2L3RASSF1RUNX3SIX3TFF1Upstream of promoterEN1 gPAX3PITX2 gSGK1IntronsAPC gEGFRLHX2 gRFX1SOX9

Genes (17): MSI1, CD44, NFE2L3, TFF1, SGK1, MAGEA1, ESR1, RFX1, GSTM2, BRCA1, EGFR, RUNX3, GSTP1, SOX9, RASSF1, PAX3, SIX3
Column: 12885_2015_Article_1777.nxml--Unnamed_0

Paper: PMC4625569
